Paper: PMC9899276 (part 2 of 2)
Source: Rummagene, which extracts columns of genes from supplementary tables. Genes are given as human symbols even where the study used another organism, and not in the table's order.

Column: 41467_2023_36132_MOESM4_ESM.xlsx-Fig_3a-Unnamed_0
Genes (7): HGS PTPN23 STAM TBK1 TSG101 UBAP1 VPS37A

Column: 41467_2023_36132_MOESM4_ESM.xlsx-Fig_6a-Ubiquitin_and_autophagy_targeted_screen_-_correlation_between_STING-mNG_and_STING-HA_screens
Genes (757): ABTB1 ABTB2 ABTB3 AFF4 AKTIP AMBRA1 AMFR ANAPC11 ANKFY1 ANKIB1 AQR AREL1 ARIH1 ARIH2 ARK2C ARMC5 ASB10 ASB11 ASB13 ASB14 ASB15 ASB16 ASB17 ASB18 ASB2 ASB3 ASB4 ASB5 ASB6 ASB7 ASB8 ASB9 ATG12 ATG13 ATG14 ATG16L1 ATG3 ATG4B ATG5 ATG7 ATG9A ATP6V0C ATP6V1G1 ATRX BACH1 BACH2 BARD1 BCL6 BCL6B BECN1 BFAR BIRC2 BIRC3 BIRC6 BIRC7 BMI1 BRAP BRCA1 BTBD1 BTBD10 BTBD17 BTBD2 BTBD3 BTBD6 BTBD7 BTBD8 BTBD9 BTRC CALCOCO2 CBL CBLB CBLC CBLL1 CBLL2 CCIN CCL18 CCNB1IP1 CCNF CDC34 CDC40 CGRRF1 CHFR CISH CNOT4 COMMD3-BMI1 COP1 CPSF1 CTSA CUL9 DCST1 DDB1 DPF1 DTX1 DTX2 DTX3 DTX3L DTX4 DZIP3 E4F1 EIF3G EIF4A3 ELOA ENC1 FANCL FBH1 FBXL12 FBXL13 FBXL14 FBXL15 FBXL16 FBXL18 FBXL2 FBXL20 FBXL3 FBXL4 FBXL5 FBXL6 FBXL7 FBXL8 FBXO10 FBXO11 FBXO15 FBXO16 FBXO17 FBXO2 FBXO21 FBXO22 FBXO24 FBXO25 FBXO27 FBXO28 FBXO3 FBXO30 FBXO31 FBXO32 FBXO33 FBXO34 FBXO36 FBXO38 FBXO4 FBXO40 FBXO41 FBXO42 FBXO44 FBXO45 FBXO46 FBXO5 FBXO6 FBXO7 FBXO8 FBXO9 FBXW11 FBXW2 FBXW4 FBXW5 FBXW7 FBXW8 G2E3 GAN GMCL1 GPR75-ASB3 GTF2H2 GZF1 HACE1 HECTD1 HECTD2 HECTD3 HECTD4 HECW1 HECW2 HERC1 HERC2 HERC3 HERC4 HERC5 HERC6 HGS HIC1 HIC2 HLTF HSPA8 HUWE1 IBTK IHO1 IRF2BP1 IRF2BP2 IRF2BPL IRGM ITCH IVNS1ABP KBTBD11 KBTBD12 KBTBD2 KBTBD3 KBTBD4 KBTBD6 KBTBD7 KBTBD8 KCMF1 KCNA1 KCNA10 KCNA2 KCNA3 KCNA4 KCNA5 KCNA6 KCNA7 KCNB1 KCNB2 KCNC1 KCNC2 KCNC3 KCNC4 KCND1 KCND2 KCND3 KCNG1 KCNG3 KCNRG KCNS1 KCNS2 KCNS3 KCNV1 KCTD1 KCTD10 KCTD12 KCTD13 KCTD14 KCTD15 KCTD16 KCTD17 KCTD2 KCTD20 KCTD21 KCTD3 KCTD4 KCTD5 KCTD6 KCTD7 KCTD8 KCTD9 KDM2A KDM2B KEAP1 KLHL1 KLHL10 KLHL11 KLHL12 KLHL13 KLHL14 KLHL15 KLHL17 KLHL18 KLHL20 KLHL21 KLHL22 KLHL23 KLHL24 KLHL25 KLHL26 KLHL27 KLHL28 KLHL29 KLHL3 KLHL30 KLHL31 KLHL32 KLHL33 KLHL34 KLHL36 KLHL38 KLHL4 KLHL40 KLHL41 KLHL42 KLHL5 KLHL6 KLHL7 KLHL8 KLHL9 KMT2C KMT2D LGALS3BP LNX1 LNX2 LONRF1 LONRF2 LONRF3 LRSAM1 LTN1 LZTR1 MAEA MAP1LC3A MAP3K1 MARCHF1 MARCHF10 MARCHF11 MARCHF2 MARCHF3 MARCHF4 MARCHF5 MARCHF6 MARCHF7 MARCHF8 MARCHF9 MDM2 MDM4 MECOM MEX3A MEX3B MEX3C MEX3D MGRN1 MIB1 MIB2 MID1 MID2 MKRN1 MKRN2 MKRN3 MNAT1 MOCS3 MSL2 MUL1 MYCBP2 MYLIP MYNN NACC1 NACC2 NBR1 NDFIP1 NEDD4 NEDD4L NEURL1 NEURL1B NEURL2 NEURL3 NFX1 NFXL1 NHLRC1 NOSIP NSD2 NSMCE1 NUP62 OBI1 OPTN OSTM1 OTUD7A OTUD7B PATZ1 PCGF1 PCGF2 PCGF3 PCGF5 PCGF6 PDZRN3 PDZRN4 PELI1 PELI2 PELI3 PEX10 PEX12 PEX2 PHF7 PHOSPHO2-KLHL23 PHRF1 PIK3C3 PIK3R4 PJA1 PJA2 PLAG1 PLAGL1 PML PPIL2 PRKN PRPF19 PRPF3 RAB40A RAB40B RAB40C RAB7A RABGEF1 RAD18 RAG1 RAPSN RB1CC1 RBBP6 RBCK1 RBX1 RC3H1 RC3H2 RCBTB1 RCBTB2 RCHY1 RFFL RFPL1 RFPL2 RFPL3 RFPL4A RFPL4AL1 RFPL4B RFWD3 RHOBTB1 RHOBTB2 RHOBTB3 RING1 RLF RLIM RMND5A RMND5B RNF10 RNF103 RNF11 RNF111 RNF112 RNF113A RNF113B RNF114 RNF115 RNF121 RNF122 RNF123 RNF125 RNF126 RNF128 RNF13 RNF130 RNF133 RNF135 RNF138 RNF139 RNF14 RNF141 RNF144A RNF144B RNF145 RNF146 RNF148 RNF149 RNF150 RNF151 RNF152 RNF157 RNF166 RNF167 RNF168 RNF169 RNF17 RNF170 RNF175 RNF180 RNF181 RNF182 RNF183 RNF185 RNF186 RNF187 RNF19A RNF19B RNF2 RNF20 RNF207 RNF208 RNF212 RNF212B RNF213 RNF214 RNF215 RNF216 RNF217 RNF220 RNF222 RNF223 RNF224 RNF225 RNF24 RNF25 RNF26 RNF31 RNF32 RNF34 RNF38 RNF39 RNF4 RNF40 RNF41 RNF43 RNF44 RNF5 RNF6 RNF7 RNF8 RNFT1 RNFT2 RPL10 RPS6 RSPRY1 RUBCN SCAF11 SEC24C SF3B3 SFPQ SH3GLB1 SH3RF1 SH3RF2 SH3RF3 SHKBP1 SHPRH SIAH1 SIAH2 SIAH3 SKP2 SLX4 SMURF1 SMURF2 SNRNP27 SOCS1 SOCS2 SOCS3 SOCS4 SOCS5 SOCS6 SOCS7 SPOP SPOPL SPSB1 SPSB2 SPSB3 SPSB4 SRSF3 STING1 STUB1 SURF4 SYVN1 TAX1BP1 TMEM129 TNFAIP1 TNFAIP3 TOLLIP TOPORS TRAF2 TRAF3 TRAF4 TRAF5 TRAF6 TRAF7 TRAIP TRIM10 TRIM11 TRIM13 TRIM15 TRIM17 TRIM2 TRIM21 TRIM22 TRIM23 TRIM24 TRIM25 TRIM26 TRIM27 TRIM28 TRIM3 TRIM31 TRIM32 TRIM33 TRIM34 TRIM35 TRIM36 TRIM37 TRIM38 TRIM39 TRIM39-RPP21 TRIM4 TRIM40 TRIM41 TRIM42 TRIM43 TRIM43B TRIM45 TRIM46 TRIM47 TRIM48 TRIM49 TRIM49B TRIM49C TRIM49D1 TRIM49D2 TRIM5 TRIM50 TRIM51 TRIM51G TRIM52 TRIM54 TRIM55 TRIM56 TRIM58 TRIM59 TRIM6 TRIM6-TRIM34 TRIM60 TRIM61 TRIM62 TRIM63 TRIM64 TRIM64B TRIM64C TRIM65 TRIM67 TRIM68 TRIM69 TRIM7 TRIM71 TRIM72 TRIM73 TRIM74 TRIM77 TRIM8 TRIM9 TRIML1 TRIML2 TRIP12 TTC3 TULP4 UBA1 UBA2 UBA3 UBA5 UBA6 UBA7 UBAP1 UBE2A UBE2B UBE2C UBE2D1 UBE2D2 UBE2D3 UBE2D4 UBE2E1 UBE2E2 UBE2E3 UBE2F UBE2G1 UBE2G2 UBE2H UBE2I UBE2J1 UBE2J2 UBE2K UBE2L3 UBE2L5 UBE2L6 UBE2M UBE2N UBE2NL UBE2O UBE2Q1 UBE2Q2 UBE2QL1 UBE2R2 UBE2S UBE2T UBE2U UBE2V1 UBE2V2 UBE2W UBE2Z UBE3A UBE3B UBE3C UBE3D UBE4A UBE4B UBOX5 UBR1 UBR2 UBR3 UBR4 UBR5 UBR7 UHRF1 UHRF2 ULK1 ULK2 UNK UNKL UVRAG VHL VPS11 VPS18 VPS37A VPS41 VPS4A VPS4B VPS8 WDR59 WDSUB1 WSB1 WSB2 WWP1 WWP2 XIAP ZBTB1 ZBTB10 ZBTB11 ZBTB12 ZBTB14 ZBTB16 ZBTB17 ZBTB18 ZBTB2 ZBTB20 ZBTB21 ZBTB22 ZBTB24 ZBTB25 ZBTB26 ZBTB3 ZBTB32 ZBTB33 ZBTB35 ZBTB37 ZBTB38 ZBTB39 ZBTB4 ZBTB40 ZBTB41 ZBTB43 ZBTB44 ZBTB45 ZBTB46 ZBTB48 ZBTB49 ZBTB5 ZBTB6 ZBTB7A ZBTB7B ZBTB7C ZBTB8A ZBTB9 ZFAND3 ZFAND4 ZFAND5 ZFAND6 ZFP91 ZFPL1 ZFTRAF1 ZNF280A ZNF341 ZNF511 ZNF521 ZNF598 ZNRF1 ZNRF2 ZNRF3 ZNRF4 ZSWIM2 ZXDC

Column: 41467_2023_36132_MOESM4_ESM.xlsx-Fig_6b-Unnamed_0
Genes (5): HGS IKBKG TBK1 UBE2N VPS37A

Column: 41467_2023_36132_MOESM4_ESM.xlsx-Fig_S10g_1-Differentially_expressed_genes_-_UBAP1DN_nt_vs_CTR_nt
Genes (1804): A4GALT AAK1 ABCC9 ABHD10 ABHD2 ABHD5 ABI2 ABI3BP ABLIM3 ABTB2 ACADM ACKR4 ACLY ACP3 ACP5 ACSS3 ACTG1 ADAM12 ADAM23 ADAM9 ADAMTS1 ADAMTS15 ADAMTS2 ADAR ADCY7 ADGRE1 ADGRG6 ADGRL4 ADH1B ADI1 ADIRF ADM ADORA2B ADRA1D AEN AGA AGO2 AGPAT4 AGRN AHNAK2 AIMP2 AJUBA AKR1B1 AKR1C1 ALDH2 ALDH7A1 ALDH9A1 ALDOA ALG13 ALPK2 AMBRA1 AMIGO2 AMPD3 AMTN ANGPTL4 ANKRD13A ANKRD13C ANKRD28 ANKRD29 ANKRD35 ANKRD50 ANKS1B ANO10 ANP32B ANP32E ANPEP ANXA10 ANXA2 ANXA5 ANXA6 AOPEP AP1AR AP1S2 AP2A2 AP2M1 APCDD1L APLP2 APOD APOL6 APOOL APP APPL1 APPL2 ARF3 ARHGAP18 ARHGAP22 ARHGAP23 ARHGAP5 ARID1B ARID5B ARL4A ARL4C ARL6IP1 ARLN ARMC9 ARPC1B ARPC5 ARRDC4 ARSJ ASF1B ASPN ASXL1 ATF1 ATF4 ATF5 ATF7IP ATP1A1 ATP23 ATP2B1 ATP5F1D ATP5F1E ATP5IF1 ATP5MC1 ATP6V1A ATP6V1F ATP6V1G3 ATP8B1 ATP8B2 ATP9A ATRAID AXL B2M B3GALNT1 B3GALT2 B3GLCT B4GALT4 B4GALT5 BAALC BAG2 BARD1 BATF2 BAZ2A BCAP29 BCL6 BCL9L BDKRB1 BDKRB2 BEND6 BEX2 BGN BICC1 BIRC2 BIRC3 BIRC5 BLTP3B BLVRA BMAL2 BMP4 BNIP3 BNIP3L BOC BPGM BRCA2 BST2 BUB3 BZW2 C1GALT1C1 C1QTNF1 C1R C1S C1orf198 C1orf52 C2CD3 C3 C8orf34 C8orf58 CACNA1A CALD1 CALHM2 CALU CAMK2D CAMK2N1 CANT1 CAP2 CAPN2 CAPZA1 CARD16 CARHSP1 CARMIL1 CASK CASP1 CASP6 CAT CAV1 CAV2 CAVIN1 CBL CBX1 CBX3 CCDC51 CCDC59 CCDC69 CCDC71L CCDC80 CCDC85A CCL5 CCN1 CCN2 CCN3 CCNB1IP1 CCND1 CCNE2 CCNG2 CCNK CCPG1 CD109 CD276 CD44 CD46 CD58 CD68 CD82 CD9 CDC26 CDC27 CDC34 CDC42EP3 CDC50A CDCA3 CDCA8 CDH18 CDH2 CDK1 CDK2 CDKN1A CDKN1B CDR2L CENPK CENPW CEP120 CEP290 CEP89 CERT1 CETN2 CFAP20 CFAP251 CFAP36 CFI CHAC1 CHAMP1 CHCHD7 CHD8 CHN1 CHRM2 CHST2 CHST3 CILK1 CITED2 CLCC1 CLCF1 CLDN11 CLEC3B CLGN CLIC1 CLK1 CLMP CLNS1A CMKLR2 CMTR1 CNBP CNIH1 CNIH3 CNN3 CNOT3 CNTNAP1 COA6 COBLL1 COL10A1 COL12A1 COL13A1 COL15A1 COL18A1 COL1A1 COL1A2 COL3A1 COL4A1 COL4A2 COL5A1 COL5A2 COL5A3 COL6A1 COL6A2 COL6A3 COMT COPA COPS2 COPS4 COPS6 COPS8 CORIN COTL1 COXFA4L3 CPA3 CPA4 CPEB1 CPNE3 CPQ CPSF1 CPT1A CPZ CRABP2 CREB3L2 CREM CRIM1 CRIP2 CRIPT CRKL CRTAP CRTC2 CRY1 CRYL1 CSF2 CSF3 CST3 CSTB CTBS CTSB CTSC CTSD CTSL CTSS CUL4B CUTC CXCL1 CXCL10 CXCL11 CXCL12 CXCL16 CXCL2 CXCL3 CXCL6 CXCL8 CYB5B CYB5R1 CYBRD1 CYLD CYP2U1 CYSTM1 CYTH3 DAB2 DAPK3 DAZAP2 DBI DBNDD2 DCAF6 DCBLD2 DCLK2 DCN DCUN1D5 DDAH1 DDB1 DDIT3 DDX10 DDX17 DDX20 DDX21 DDX39B DDX41 DDX5 DDX60 DDX60L DENR DERL1 DESI2 DEXI DGKB DGKE DHCR7 DHRS3 DHX58 DIAPH3 DIO2 DIPK1A DIPK2A DIRAS3 DKK1 DLK2 DLL4 DMAC2L DMKN DNAJB1 DNAJB12 DNAJB4 DNAJB6 DNAJC6 DNER DNM2 DNPH1 DOP1B DPH3 DPP9 DPT DPYD DRAP1 DRC10 DSP DST DSTN DTD1 DTX3L DUSP10 DUSP3 DUSP4 DUSP6 DUT DYNC1H1 DYNC2H1 DYNLL2 DYNLT3 DYRK1A DYRK4 E2F7 E2F8 ECE1 ECI2 EDARADD EEF1A1 EEF1B2 EEF1G EEF2 EFEMP1 EFEMP2 EFHD2 EFNA5 EGFR EGLN2 EGR1 EHD3 EHD4 EHF EIF2A EIF2AK2 EIF2B4 EIF2S2 EIF3C EIF3E EIF3F EIF3L EIF4A2 EIF4EBP2 EIF5B ELK3 EMC6 EMC7 ENC1 ENGASE ENPP1 EP300 EPSTI1 ERAP2 ERBB3 ERBIN ERCC6 EREG ERF ERG28 ERGIC3 ERLEC1 ESM1 ESR1 ETFB ETHE1 ETS2 ETV1 ETV4 ETV5 EVI2B EXT1 EXTL3 F2R F2RL1 F3 FAABTP FAAP24 FABP4 FABP5 FAH FAM111A FAM120AOS FAM133B FAM13B FAM162A FAM171B FAM204A FAM20B FAM43A FAP FAR1 FBLN2 FBXL3 FBXO32 FBXO4 FBXO5 FDFT1 FERMT2 FGF14 FGF2 FGF5 FGF7 FGFRL1 FH FHIP2A FHL1 FHL2 FIBCD1 FIBIN FIBP FILIP1L FJX1 FKBP1A FKBP9 FLCN FLNB FLNC FLT1 FMN2 FMNL2 FMNL3 FMR1 FN1 FNDC4 FOLR3 FOS FOSL1 FOXN2 FRA10AC1 FRAS1 FRMD3 FRMD5 FSTL1 FTH1 FTL FUCA1 FUT8 FZD4 FZD7 GABARAP GABARAPL1 GALNT10 GALNT18 GALNT5 GALNT6 GAP43 GAS2L3 GAS6 GATA2 GBP1 GBP3 GCLC GCNT3 GCNT4 GDF15 GDNF GEM GET1 GFRA1 GFUS GGCT GIN1 GJA1 GK GLG1 GLIPR1 GLIPR2 GLIS2 GLMP GLO1 GLRB GLRX GLT8D1 GLYR1 GM2A GMPR GNA13 GNAI1 GNAI3 GNAO1 GNB5 GNG11 GNG12 GNG2 GNG5 GNL2 GOLIM4 GOLPH3L GPAT3 GPC1 GPN3 GPNMB GPR161 GPR180 GPRC5A GPX1 GRAMD2B GRIK2 GRN GRSF1 GSR GSTO1 GSTT2B GTF2E2 GTF2H1 GTF3A GTF3C6 GTPBP1 GTPBP2 GUCY1B1 GYG1 H1-0 H2AC19 H2AC25 H2AC6 H2AZ1 H2BC12 H2BC21 H2BC5 H2BC8 H4C15 HACD1 HACD4 HADH HAPSTR1 HAS2 HAUS4 HCFC1R1 HDAC2 HDDC2 HDGFL2 HDHD2 HECA HECW1 HEG1 HELZ2 HEPH HERC4 HERC5 HERC6 HEXB HGS HIBADH HIF1A HIGD2A HIP1 HIPK2 HIPK3 HIVEP2 HK1 HLA-A HLA-B HLA-C HLA-E HLA-F HMGA1 HMGA2 HMGB1 HMGB2 HMGCR HMGCS1 HMGN1 HMGN2 HMMR HNRNPA2B1 HNRNPC HNRNPF HNRNPL HNRNPR HOXA10 HOXA11 HRH1 HS1BP3 HS2ST1 HS3ST3A1 HSD17B11 HSPA13 HSPA2 HSPA5 HSPE1-MOB4 HTRA1 HYI HYLS1 HYPK ICOSLG ID3 IDH3G IDO1 IER3 IFI16 IFI27 IFI27L1 IFI27L2 IFI30 IFI35 IFI44 IFI44L IFI6 IFIH1 IFIT1 IFIT2 IFIT3 IFITM1 IFITM3 IFNAR2 IFRD1 IGBP1 IGF2 IGF2BP3 IGF2R IGFBP3 IGFBP5 IGFBP6 IGFBP7 IL11 IL11RA IL1B IL1RAP IL1RN IL21R IL33 IL4R IL6 IL7 IL7R ILRUN IMPDH2 ING4 INHBA INPP4B INPP5A INPP5E INPPL1 INSIG1 INSIG2 INTU IRAK2 IRF1 IRF7 IRF9 IRX2 ISG15 ISG20 IST1 ITGA10 ITGA2 ITGA3 ITGA5 ITGA6 ITGAV ITGB3 ITGB8 ITGBL1 ITM2B ITPR3 ITPRIP IWS1 JADE1 JADE2 JAG1 JARID2 JKAMP JTB KALRN KAT2A KAT8 KBTBD6 KCNH5 KCNJ3 KCNJ8 KCNK2 KCNMA1 KCP KCTD15 KCTD9 KDELR3 KDM2A KDSR KIAA1217 KIAA1549L KIN KLF13 KLF4 KLF5 KLHDC3 KPNA4 KRT15 KRT18 KRT34 KRT7 KRTAP1-5 KSR2 KYNU LACTB2 LAMA2 LAMA3 LAMB2 LAMTOR3 LAP3 LAPTM4A LARP7 LASP1 LAYN LCOR LCP1 LDHA LGALS1 LGALS3BP LGALS9 LGALSL LHFPL2 LHX2 LHX9 LIMA1 LIMK1 LIN7A LITAF LLPH LMBRD1 LMCD1 LMNB1 LMO4 LMOD1 LNPEP LOX LOXL3 LPAR1 LPCAT2 LPCAT4 LPXN LRFN4 LRIG1 LRMDA LRP10 LRP1B LRP6 LRRC15 LRRC41 LRRC42 LSM7 LSS LTAP1 LTBP1 LTO1 LUM LURAP1L LXN LY6K LYN LYPD6 LYPLA1 LYST MAB21L1 MACIR MACROH2A1 MAD2L1 MAFG MAGED4B MAMDC2 MAML3 MAMLD1 MAN1B1 MANF MAP1A MAP1B MAP2K1 MAP3K5 MAP3K7CL MAP4 MARCHF5 MARCHF7 MARCKS MASP1 MATN2 MAVS MAZ MB21D2 MBD6 MBNL1 MBNL2 MBOAT7 MC4R MCC MCFD2 MCM6 MCMBP MCOLN2 MCUB MDN1 MED10 MED24 MED25 MEGF6 MEIS2 MELK MET MEX3D MFAP4 MFAP5 MFGE8 MFN2 MFSD12 MGA MGAM MGAT5 MGST3 MICA MICAL1 MICOS10 MIDEAS MIOS MITF MKRN1 MKX MLEC MLH1 MLKL MLLT11 MLPH MMAB MME MMP1 MMP14 MMP16 MMP19 MMP2 MMP3 MMS19 MOB4 MOCS2 MORF4L1 MOSPD2 MOV10 MPC2 MR1 MREG MRFAP1L1 MRPL23 MRPL34 MRPL36 MRPL38 MRPL52 MRPS6 MSC MSI2 MSMO1 MSN MSX1 MT-CO2 MT-ND3 MT2A MTCL1 MTHFD2 MTO1 MTSS1 MTX2 MVP MX1 MX2 MXRA5 MYBBP1A MYD88 MYEOV MYH15 MYH9 MYL12B MYL9 MYO10 MYO1B MYO1E MYO5A MYO9A MYO9B MYPN MYSM1 NAB1 NADK2 NAE1 NAMPT NAP1L4 NAT1 NBDY NBEA NBL1 NBN NBPF14 NCBP2AS2 NCK1 NCS1 NDC80 NDFIP2 NDRG1 NDRG3 NDUFB1 NDUFB6 NDUFS5 NDUFS6 NDUFV3 NECTIN2 NEDD1 NEDD4L NEDD9 NEIL3 NEK2 NEK7 NEK9 NES NET1 NEU1 NEURL1B NFE2L1 NFKBIA NFKBIZ NFXL1 NFYB NGF NIBAN2 NIP7 NIPSNAP3A NLGN1 NMI NNMT NOC2L NOP10 NOTCH2 NOX5 NPC1 NPC2 NPIPB5 NPR2 NPTN NQO1 NQO2 NR2C2AP NR2F1 NR3C1 NR4A3 NREP NRG1 NRIP3 NRM NRXN3 NT5E NTM NTN4 NTNG1 NTS NUCB2 NUCKS1 NUDCD1 NUDT19 NUDT4 NUF2 NUMB NUP188 NUP214 NVL NXN OARD1 OAS1 OAS2 OAS3 OASL OCIAD1 OCRL ODAD2 ODAD4 OGA OGFR OLFM4 OLR1 OMD OPTN ORAI3 ORC6 OSER1 OSGIN1 OSR2 OXR1 OXTR P4HA1 PABIR2 PABPC1 PACSIN2 PAFAH1B3 PAIP1 PAK1 PALM2AKAP2 PAMR1 PAN3 PAPPA PAPSS2 PARP10 PARP12 PARP14 PARP4 PARP9 PATL1 PBK PCBP2 PCDH10 PCDH18 PCDHB8 PCDHGA12 PCDHGA7 PCGF5 PCID2 PCNA PCNX1 PCOLCE PCYOX1 PDCD4 PDCD5 PDCD6 PDE1C PDE5A PDGFA PDGFC PDHB PDXK PDZD8 PEA15 PEAR1 PELI3 PER2 PEX7 PFDN2 PFKFB3 PFKP PGA4 PGA5 PGAM1 PGLS PGM2L1 PGRMC1 PGRMC2 PHAX PHC3 PHF10 PHF11 PHF21A PHLDA1 PHYH PIH1D1 PIK3IP1 PIK3R3 PIM1 PIMREG PIP4K2A PIP5K1A PITHD1 PITPNC1 PITRM1 PKD2 PKIA PKIB PKIG PKP4 PLAC9 PLAT PLAU PLBD2 PLEC PLEKHM2 PLGRKT PLIN2 PLK2 PLOD2 PLPP1 PLPP3 PLPPR4 PLSCR1 PLSCR4 PM20D2 PML PMP22 PNPLA8 PNRC2 PODXL POGLUT3 POLD1 POLD4 POLDIP2 POLE3 POLR1A POLR2B POLR2K POLR3A POMP POPDC3 POSTN POU2F2 PPIA PPIC PPIL3 PPIL4 PPM1H PPM1K PPME1 PPP1R7 PPP2R1A PPP2R2B PPP3CB PPP4R2 PRDM8 PRDX3 PRDX6 PREB PREPL PRICKLE1 PRICKLE2 PRIM2 PRKCA PRKD2 PRKRA PRPF8 PRPS1 PRPS2 PRR16 PRRC2B PRRX1 PRSS12 PRSS23 PRSS3 PRXL2C PSAP PSAT1 PSG5 PSMA5 PSMA6 PSMB8 PSMB9 PSMC2 PSMC4 PSMD2 PSMD7 PSME1 PSME2 PSRC1 PTAR1 PTBP1 PTCHD4 PTER PTGFR PTGIR PTGR3 PTGS1 PTGS2 PTN PTPRF PTPRQ PTPRR PTRH1 PTTG1 PTTG1IP PTX3 PXDC1 PXDN PXK PXN PYGB QDPR QKI QPCT QSOX1 R3HDM1 RAB11FIP2 RAB13 RAB18 RAB27A RAB27B RAB29 RAB2B RAB31 RAB32 RAB34 RAB3B RAB6A RAB7B RABEP1 RABGAP1 RABGGTB RACK1 RAD1 RAD18 RAD51AP1 RAF1 RAI14 RALGDS RALGPS2 RAN RAP2B RAPGEF1 RAPH1 RARS2 RASGRP1 RASSF1 RASSF8 RAVER1 RBBP7 RBCK1 RBM23 RBM24 RBM3 RCAN2 RCC1 RCN1 RCN2 RDH10 RDH11 REC8 RECK REEP3 RELB RETREG3 RETSAT REV1 RFLNB RFTN1 RFWD3 RGP1 RGPD5 RGS17 RGS2 RGS3 RGS7 RGS9 RHBDF2 RHEB RHOJ RIGI RIN1 RIPK2 RIPOR2 RMDN2 RNASE4 RNASET2 RNF114 RNF123 RNF13 RNF149 RNF150 RNF181 RNF213 RNF214 RNF41 RNFT2 ROBO2 ROMO1 RPL10 RPL23 RPL23A RPL36AL RPL4 RPL7 RPRD2 RPS12 RPS19 RPS27L RPS3A RPS6 RPS6KA2 RPS6KA6 RRAGA RRBP1 RRM2 RRP15 RSAD2 RSL24D1 RTF2 RTKN RTL10 RTP4 RUBCN RUMY1 RUNDC3B S100A11 S100A4 S100A6 S1PR3 SAA1 SAMD9 SAMD9L SAMHD1 SAR1A SAR1B SARS1 SAT1 SBDS SBF1 SBSN SCAMP1 SCAPER SCCPDH SCD5 SCML1 SCOC SCP2 SCUBE3 SCYL1 SDC2 SDC4 SDCCAG8 SDHB SEC11C SEC24A SEC61G SEL1L SELENBP1 SELENOW SEM1 SEMA3A SEMA3B SEMA3D SEMA7A SEPTIN7 SEPTIN9 SERINC1 SERINC3 SERPINB7 SERPINE1 SERPINE2 SERPINF1 SERPING1 SERTAD2 SERTAD4 SET SF3B5 SFRP1 SFT2D1 SGCE SGO1 SGSH SH2D4A SH3BGRL SH3BP5 SH3KBP1 SH3PXD2B SH3TC2 SHFL SHISA5 SHOC2 SIM1 SINHCAF SIX2 SKP2 SLAMF7 SLC11A2 SLC12A2 SLC12A8 SLC14A1 SLC16A6 SLC1A4 SLC22A4 SLC25A3 SLC29A1 SLC2A10 SLC30A4 SLC35A4 SLC35A5 SLC35B3 SLC35D2 SLC35G2 SLC37A2 SLC38A1 SLC38A11 SLC38A2 SLC38A4 SLC39A14 SLC4A4 SLC5A3 SLC5A6 SLC6A15 SLC7A8 SLC9D1 SLFN5 SLIT2 SMAGP SMARCA5 SMARCD2 SMC5 SMG6 SMG9 SMIM14 SMIM15 SMIM3 SMOX SMTN SNAI2 SNAPC1 SNPH SNRPF SNX1 SNX7 SOCS2 SOCS5 SOD2 SOX9 SP100 SP110 SPARC SPC24 SPDL1 SPECC1 SPEG SPHK1 SPOCK1 SPP1 SPRED2 SPRING1 SPRY2 SPRY4 SPRYD3 SPRYD7 SPTLC1 SQLE SQOR SQSTM1 SREK1IP1 SRGN SRI SRP9 SRPK1 SRPX SRPX2 SRRD SRRM1 SRSF10 SRSF2 SRSF6 SRSF7 SSB SSBP1 SSBP2 SSBP3 SSR2 SSR4 SSTR1 SSX2IP ST3GAL5 ST3GAL6 ST6GALNAC5 ST6GALNAC6 STAM STAMBP STAMBPL1 STAT1 STAT2 STAT5B STC1 STC2 STEAP1 STEAP1B STEAP2 STEAP3 STEEP1 STK3 STK32B STOM STRAP STRN3 STX1A STX2 STX8 STXBP1 STXBP6 SUCLG2 SULF1 SUMF1 SUMO2 SUN2 SUPT4H1 SUPT6H SVEP1 SVIL SYNE3 SYNPO SYNPO2 SYPL2 SYT7 SYVN1 TACR1 TAF15 TAF1D TAGLN2 TAGLN3 TALDO1 TANC1 TAP1 TAP2 TASP1 TATDN2 TAX1BP1 TBC1D5 TBCB TBX2 TBX3 TBXAS1 TCF25 TCP1 TCTA TCTN1 TDRD7 TENT4A TERT TES TFG TFPI2 TFRC TGFB1I1 TGFBI TGM2 THAP5 THBS1 THBS2 THEM6 THEMIS2 THSD4 THY1 TIMM10B TIMM21 TIMP1 TIMP2 TIPARP TLCD5 TLE3 TLE4 TLN1 TLR4 TM2D1 TMBIM4 TMED7 TMEM106B TMEM106C TMEM109 TMEM116 TMEM128 TMEM132A TMEM132B TMEM140 TMEM14B TMEM14C TMEM154 TMEM158 TMEM18 TMEM200A TMEM255B TMEM256 TMEM263 TMEM45A TMEM59 TMEM67 TMSB4X TMTC1 TMX3 TNFAIP6 TNFRSF10D TNFRSF11B TNFRSF21 TNFSF18 TNIP1 TNXB TOMM34 TOMM7 TOP1 TOX TOX2 TP53BP1 TP53I13 TP53I3 TPBG TPCN1 TPD52L1 TPI1 TPP1 TPT1 TRAF3IP2 TRAK2 TRAM1 TRAM2 TRAPPC2 TRAPPC2L TRAPPC6B TRERF1 TRIB3 TRIM14 TRIM21 TRIM22 TRIM25 TRIM26 TRIM36 TRIM59 TRIM69 TRIP11 TRMT9B TRNP1 TRPA1 TSC22D1 TSG101 TSGA10IP TSHZ1 TSPAN13 TSPAN14 TSPAN17 TSPAN9 TSPYL1 TSR3 TTC1 TTC29 TTC8 TUBA1A TUBB2A TUBGCP2 TUFM TUFT1 TUSC3 TWIST1 TXN TXNDC5 TYMS UAP1 UBA1 UBA6 UBAP1 UBB UBC UBE2G1 UBE2L3 UBE2L6 UBE2N UBL3 UCHL1 UCK2 UCP2 UFD1 UFM1 UGCG UGDH ULK2 UPP1 UQCC5 UQCRB USF2 USP18 USP22 USP36 USP48 UTP20 VAMP4 VAMP7 VASN VAT1 VAT1L VCAN VCL VDR VEPH1 VGLL3 VHL VIT VKORC1 VLDLR VPS26A VPS37B VPS4B VRK2 VSIR VTA1 VTN WBP2 WDFY2 WEE1 WIPF1 WIPI1 WLS WNT3 WNT5A WSB2 WWC2 XAF1 XBP1 XRRA1 YIPF4 YIPF5 YLPM1 ZBTB21 ZBTB38 ZBTB48 ZC3H12A ZC3H12C ZC3HAV1 ZDHHC6 ZFP36 ZFP36L1 ZMAT2 ZMIZ2 ZNF18 ZNF367 ZNF445 ZNF618 ZNF646 ZNF655 ZNFX1 ZP4 ZSCAN32 ZSWIM9 ZWINT
